Paper: PMC6786868
Source: Rummagene, which extracts columns of genes from supplementary tables. Genes are given as human symbols even where the study used another organism, and not in the table's order.

Column: mBio.01651-19-st003.xlsx-Antiviral_hits-Gene_Symbol
Genes (64): CDH13, NGF, AK7, CNGB1, ZAP70, CATSPER2, ANXA3, RAP2B, MS4A1, B4GALT7, HLA-DRB1, TRRAP, IL12B, INPP4B, TCTA, UIMC1, SORCS1, TAC3, SMN1, DSG2, HCFC2, DLX4, SNURF, TRIB1, CERT1, TDP2, POMC, FCN2, PTPRN, DDC, ITPR3, IFNB1, SIAH2, IGHMBP2, ZBTB7A, UGT8, GLIS2, HBEGF, CENPA, CYP11B1, MESD, IFNA5, FOXK2, DLST, PDLIM5, CREBBP, CYFIP2, MIF, KIF13A, PEX10, MT3, ROCK1, TIMM50, OGT, ITGA4, BRCA2, GSK3A, ANGPTL4, ELF5, VRK1, INPP5F, SALL4, ELAVL3, CNNM4

Column: mBio.01651-19-st002.xlsx-Proviral_hits-Gene_Symbol
Genes (45): POLR2G, PABPN1, SON, DSPP, RPS5, ADAMTS17, EIF3C, EIF3A, EIF3E, MED7, RRM2, PSMD2, PSMB4, ASNS, MYH4, PSMA2, EIF3G, RPS21, NDC80, TAF2, POLR2A, IFNA21, MED14, UBA52, TAF4, CASP8AP2, RBX1, RPS3, SRSF3, MED21, RPS2, MED26, ERH, LRP8, CSE1L, UFD1, ETF1, TAF1, POLR2B, GPS1, MED6, SALL1, RRM1, SNU13, EIF3B
